Gene lists read by software from the paper's tables and supplementary files (Rummagene). Names were converted to human gene symbols, whatever the organism studied; row order is not kept.

Genes (530): PLCB3, ARHGEF11, IL6ST, BBC3, IFNA6, DDB2, IL15RA, CALML3, IL12RB2, GNAI2, RASGRP1, IFNAR1, CDKN1B, RALBP1, FGF9, FGF1, LPAR4, IFNA8, PDGFRA, CHUK, ZBTB17, FGF19, RASSF1, PIK3R2, ARNT2, DVL3, RALB, FZD9, CXCL8, EML4, CDK2, GNB3, BCL2, PTGER2, IFNA14, NFKB1, IL13RA1, TCF7L1, TGFBR1, PTGER3, FGF21, NRAS, CALM1, E2F1, NFKBIA, FGFR2, TPM3, RXRA, CUL1, STAT6, VHL, TGFB3, RAF1, FGFR4, CCND3, CTNNA3, APC, IL23R, CDK4, HEY2, CTBP2, RB1, WNT16, MSH3, ABL1, AXIN1, WNT4, CDKN2B, CSF3R, PDGFRB, LPAR2, STAT2, EGF, SMAD2, ITGAV, PLCG1, WNT9B, IL15, PRKACB, ITGB1, TERT, KEAP1, CEBPA, CAMK2D, LAMC1, FGF16, PGF, F2RL3, BIRC5, RALGDS, TXNRD3, IFNA5, EGLN2, CREBBP, RASGRP3, ARAF, HHIP, BAX, IL2RA, MGST3, IFNA2, WNT5B, GNG3, APC2, CDKN1A, BIRC3, CALML5, GNG5, BMP4, RASGRP4, APAF1, HIF1A, CSF2RB, PLD1, CALM3, FZD2, RAD51, IKBKG, PIK3R1, IL12B, GNGT2, GADD45G, TXNRD1, FGF2, PRKACA, CRKL, MDM2, IL13, GNG4, GSTO2, BMP2, PLCB1, HMOX1, HSP90AA1, IGF2, CDKN2A, MMP2, GNG8, LAMB1, MAPK3, PLCB4, TPR, ADCY1, ERBB2, BIRC7, BID, CCND2, CCNA1, CALML4, HSP90B1, FGF22, WNT7A, FRAT2, KRAS, GADD45A, WNT6, AXIN2, NOTCH4, GNG13, CRK, SMAD3, MGST1, MAP2K2, NTRK1, COL4A5, IL4R, IL2RG, CXCR4, FZD1, FGF17, RAC3, TRAF2, LAMB4, FGF18, GNAI3, RET, PDGFA, IFNGR1, PIK3R3, GNG2, TXNRD2, BDKRB2, PLD2, CASP8, CCNA2, ARHGEF12, GSTM5, JAK1, FZD4, TFG, LEF1, LPAR1, MAX, JUP, NFKB2, ADCY7, STAT1, CKS1B, HDAC2, LAMC3, PIK3CB, IL5, JAG1, ROCK2, RHOA, PTCH2, AGTR1, GSTM4, MECOM, ADCY8, PIM2, TRAF3, CALML6, FGF3, BAK1, CASP7, ADCY6, GSTM1, PIM1, LAMA5, GLI3, RBX1, ADCY4, CDC42, NOTCH1, STAT5A, GNG10, COL4A3, TRAF4, EDNRA, NQO1, IL6R, GSTT2, LPAR3, RARA, FZD7, IFNAR2, PTK2, EDNRB, ELK1, WNT8A, ARNT, GSTA2, CASP9, IL6, HEY1, ESR2, LRP5, AR, NCOA4, POLK, VEGFA, SOS2, IFNA7, FRAT1, RAC1, KLK3, IFNGR2, IFNG, NFE2L2, CDK6, ESR1, GSTM2, CCND1, GNB4, GLI1, EPO, IL3, EGLN3, DLL3, MMP1, SKP1, IL12A, IFNA10, TCF7, WNT3A, GSK3B, GSTA3, WNT2, FASLG, ITGA2, RASGRP2, ADCY2, TGFB1, DLL1, ADCY5, CCDC6, FAS, KNG1, TRAF6, FOS, LAMA2, STAT3, CALM2, RUNX1, GADD45B, DLL4, EPAS1, BCL2L1, PTCH1, FZD5, CUL2, HEYL, WNT11, MAPK8, WNT9A, ITGA6, CDH1, COL4A1, DVL2, GSTO1, JAG2, LAMA4, CCNE2, KIT, FZD8, RELA, WNT3, TRAF1, TP53, EPOR, EDN1, PTGER4, HSP90AB1, FOXO1, MAPK1, IL12RB1, IFNA4, FGF8, PLEKHG5, MAP2K1, GNAQ, MSH2, NCOA3, LAMB3, GNA11, LAMA3, LRP6, ARHGEF1, PTEN, JAK2, CASP3, IL2RB, RPS6KA5, DVL1, LAMB2, CBL, PML, PPARD, FGF4, GNB2, ITGA3, RXRG, SOS1, GNB1, CAMK2G, DAPK3, KIF7, FGF5, IL7R, LPAR5, LAMA1, CAMK2B, GRB2, ELOC, ROCK1, GNAS, GNG11, F2, MITF, FGFR1, MAPK10, TGFB2, RXRB, IFNA21, SPI1, SLC2A1, MET, MSH6, FZD10, BRAF, PRKCG, CAMK2A, IL5RA, RARB, BRCA2, IFNA13, LAMC2, FZD3, BCR, BCL2L11, E2F3, MAPK9, PTGS2, FLT3LG, CTBP1, MTOR, AKT3, IKBKB, WNT7B, FGF10, WNT10B, LPAR6, FGF23, DAPK1, CXCL12, CKS2, BAD, RUNX1T1, GNGT1, CSF2RA, WNT2B, ELOB, COL4A6, SKP2, ADCY9, FH, MLH1, EGFR, MGST2, PPARG, JUN, GNB5, VEGFB, NKX3-1, SMO, APPL1, FGF7, IL4, SUFU, CSF1R, ZBTB16, HES1, IL7, PIK3CA, HRAS, CTNNA1, RALA, HDAC1, MMP9, NOTCH3, AKT1, TCF7L2, ETS1, WNT10A, AKT2, FLT4, STK4, TGFA, SHH, PIK3CD, CTNNB1, RAC2, SP1, PRKACG, IFNA17, FADD, NOTCH2, GNAI1, PDGFB, PRKCA, KITLG, RASSF5, PLCB2, IL23A, IGF1, HGF, GSTT2B, NOS2, STAT5B, SMAD4, IGF1R, FGF20, TGFBR2, FGF6, GSTP1, RPS6KB1, COL4A4, COL4A2, CTNNA2, PRKCB, E2F2, NCOA1, IFNA16, PLCG2, EGLN1, DCC, WNT1, PMAIP1, GSTM3, GSTA5, HES5, PAX8, GNG12, TRAF5, FLT3, RPS6KB2, WNT8B, EP300, IL3RA, FN1, GNA13, WNT5A, XIAP, IL2, FZD6, ADCY3, STAT4, GSTA4, ALK, VEGFD, GSTT1, GLI2, CYCS, F2R, JAK3, GNA12, VEGFC, BDKRB1, DAPK2, CCNE1, PTGER1, GSTA1, ITGA2B, AGT, IFNA1, BIRC2, GNG7, MYC, FGFR3
Column: ppat.1012555.s016.xlsx-Pathways_in_cancer-Pathways_in_cancer

Genes (92): LAMC1, AKT3, RXRG, CKS2, RELA, COL4A4, LAMA5, CASP3, CDKN1B, PTGS2, DDB2, GADD45G, LAMB4, BIRC7, E2F1, CDK2, NOS2, TRAF2, RXRB, CCNE1, LAMB3, FN1, LAMC2, COL4A5, BIRC3, ITGA2, ZBTB17, CDK6, TRAF1, TRAF5, NFKB1, SKP2, AKT1, POLK, PIK3CA, CYCS, GADD45B, MAX, COL4A1, TP53, PIK3R1, CCNE2, RARB, LAMB1, CDKN1A, PIK3R2, RXRA, PTEN, PIK3R3, E2F2, AKT2, CASP9, CCND1, BCL2L1, LAMA2, TRAF6, CHUK, IKBKB, GADD45A, COL4A2, IKBKG, ITGA6, PIK3CB, LAMB2, TRAF4, RB1, BAX, CDK4, LAMA4, BCL2, PTK2, COL4A6, XIAP, CDKN2B, ITGAV, PIK3CD, TRAF3, BIRC2, FHIT, ITGA3, CKS1B, COL4A3, APAF1, MYC, ITGB1, LAMA3, LAMC3, BAK1, LAMA1, ITGA2B, E2F3, NFKBIA
Column: ppat.1012555.s016.xlsx-Pathways_in_cancer-Small_cell_lung_cancer

Genes (531): SP1, COL4A3, COL4A1, ALK, BAD, WNT11, FGF2, LAMA1, LAMB3, HSP90B1, CYCS, IL2RG, VEGFC, IKBKB, ITGB1, GSTA2, WNT5B, SLC2A1, VEGFB, AXIN2, FZD3, TERT, MGST1, LAMB2, FRAT1, NRAS, WNT10B, BRAF, LAMA5, NCOA1, PTGER3, IL15RA, FZD10, PRKACA, RARA, COL4A5, IL15, FGF5, TRAF1, APC2, HES5, TGFB3, PIK3R2, NCOA4, MMP9, FZD1, CASP3, APPL1, CCNE2, IL23A, ITGA6, EGF, WNT4, TGFB1, GNG5, DLL3, TRAF5, GNG13, LAMA3, WNT10A, TXNRD1, RELA, PIK3R3, TRAF6, IFNA1, RALB, GNA11, SMO, F2R, NOS2, NOTCH2, RAC3, MAP2K1, FLT3, IL6, HMOX1, DLL1, EML4, MLH1, HSP90AB1, RXRB, GNG10, BIRC7, PTGER2, STAT1, MMP2, FGF3, IL12RB1, MSH2, PRKCG, KLK3, ELOB, FGF9, NQO1, FOXO1, CSF2RB, IL7R, SUFU, ELK1, ARAF, BCL2, JUN, BBC3, HES1, FGF7, FZD9, NFE2L2, GSTM4, TRAF2, PRKCA, RAF1, CKS1B, PRKCB, GNA12, FGF16, CALM2, PDGFB, STAT5A, TXNRD2, DLL4, LPAR2, HHIP, LPAR6, CXCL8, TXNRD3, BID, CXCL12, FGF17, ELOC, HIF1A, POLK, CTBP2, CUL2, WNT3, HGF, WNT5A, GSTO1, IL13RA1, CUL1, ADCY9, SPI1, IFNA2, DVL3, MGST2, GNG2, TGFBR1, GNB4, PRKACG, ERBB2, JAK2, APAF1, MAPK1, DAPK3, IGF2, LPAR3, KRAS, CDK6, RASGRP3, NFKBIA, TCF7L2, CAMK2A, MAPK9, HSP90AA1, PTEN, TGFBR2, IL4, GNAI2, FGF6, VHL, CALML4, KIT, WNT7A, BDKRB1, EDNRB, WNT2B, GSTM3, BCL2L11, FGFR2, RB1, GNAI3, WNT16, AR, ITGA2B, CKS2, PIK3CA, IFNA7, MAPK3, PIK3CD, RALA, JAG2, MECOM, PIK3R1, ETS1, AXIN1, KEAP1, SHH, TRAF3, FZD8, EGLN1, ABL1, FGFR4, COL4A6, DDB2, AKT1, HEY2, ITGA2, IL2RA, FADD, GNA13, WNT8B, GLI3, LAMB1, LPAR4, RUNX1T1, GLI2, RASSF5, JUP, STAT5B, GNGT1, DAPK2, PLCB3, CALML5, FLT3LG, ARHGEF11, WNT2, MMP1, NFKB1, IL4R, IFNGR2, RARB, RAC1, GADD45A, NCOA3, GSTO2, FGFR3, CTNNB1, GNAQ, RAC2, CXCR4, MAPK10, CSF3R, COL4A4, RAD51, NTRK1, CAMK2B, CDK2, WNT9A, FOS, IGF1, CSF2RA, MSH6, HDAC2, CEBPA, ADCY6, RET, RPS6KB1, CDKN1A, FGF4, FGF20, RXRG, COL4A2, CBL, SKP1, BAK1, GNG8, E2F1, LAMB4, IL13, APC, CASP8, CCNA2, GSTA5, CRKL, LRP6, RASGRP4, PIK3CB, LAMC1, FGF8, TRAF4, MSH3, IL2RB, FAS, ADCY2, IFNA5, GSTT2, IFNA14, F2, FZD4, GSTA4, STAT6, KNG1, ZBTB17, FZD2, PLEKHG5, JAG1, RPS6KB2, GSTM5, IL3RA, FRAT2, CDH1, SOS2, BDKRB2, IL12B, CTNNA2, TCF7, GNG3, RALGDS, FGF1, GADD45B, STAT4, CDKN2B, CDC42, STAT3, MTOR, EGLN2, WNT3A, ADCY8, NFKB2, EGFR, NOTCH1, RUNX1, NKX3-1, FH, NOTCH4, PTGER1, PLD2, LRP5, FZD6, DCC, CTNNA1, E2F3, EDN1, PPARG, IFNAR1, IFNA21, TP53, ROCK1, HDAC1, BMP4, E2F2, ARNT, PGF, FGF21, AGT, FGF10, RALBP1, SKP2, BIRC2, RASSF1, CASP9, IFNA10, PTCH1, GNB1, GADD45G, CALM3, RASGRP2, GSTM2, LAMC2, HEYL, CALML3, CTNNA3, CAMK2G, IL3, GNG4, GSTA1, IKBKG, ARHGEF1, PMAIP1, IL2, TGFA, F2RL3, IFNA16, EPOR, CHUK, HEY1, BMP2, BCL2L1, BAX, PDGFRB, RASGRP1, FGFR1, IL5, CCND3, RXRA, EDNRA, PTGS2, CALM1, FGF23, GNB3, PTK2, FLT4, GSTT2B, WNT8A, BRCA2, PLCB4, PML, FGF18, MAX, KIF7, DAPK1, ARNT2, LEF1, TGFB2, KITLG, IFNA13, DVL1, IL23R, AKT3, TPR, IFNAR2, MET, PTCH2, ADCY1, CRK, CALML6, GNAS, IL7, MGST3, FZD7, CDK4, EP300, ESR2, BIRC5, TCF7L1, JAK3, GNG7, IFNA6, SMAD4, CCNE1, IFNA4, ROCK2, BCR, IL6ST, RHOA, GNG11, IFNGR1, IL12A, PLCG2, MAP2K2, EGLN3, XIAP, FHIT, GNB5, VEGFD, BIRC3, PRKACB, LPAR5, PAX8, WNT9B, JAK1, CCDC6, PIM2, MYC, SMAD3, ZBTB16, ADCY3, GNAI1, AKT2, VEGFA, RBX1, ADCY5, PDGFRA, ITGAV, WNT7B, MITF, SOS1, HRAS, CCNA1, CDKN2A, SMAD2, LPAR1, TFG, PIM1, PPARD, WNT1, ITGA3, CCND1, TPM3, EPAS1, GNG12, PLCG1, GNB2, MAPK8, GRB2, PTGER4, NOTCH3, PLCB1, GSTP1, IL12RB2, STAT2, FGF19, CASP7, LAMC3, IL6R, PLD1, ARHGEF12, GSTA3, IGF1R, IL5RA, GSTT1, ESR1, CSF1R, AGTR1, FASLG, FGF22, IFNG, PLCB2, WNT6, GSK3B, IFNA17, IFNA8, FN1, CAMK2D, MDM2, RPS6KA5, EPO, GNGT2, FZD5, DVL2, CDKN1B, CCND2, LAMA4, ADCY7, PDGFA, GLI1, STK4, LAMA2, GSTM1, CREBBP, ADCY4, CTBP1
Column: ppat.1012555.s016.xlsx-Pathways_in_cancer-Total

Genes (102): LAMA1, PLCB2, C8B, PIK3CB, CD14, GNAQ, IL1R1, LOC102723407, RAB7A, VCL, SERPINB13, SERPINB3, CD1E, IL10, TGFB1, COL4A3, SERPINB6, SERPINB10, COL4A1, LAMC1, CD1D, ACTN1, ITGAM, RAB7B, COL4A2, TLR2, PRKCB, LAMB1, IL12A, COL4A4, LAMB2, PRKCA, PIK3R3, PRDX1, TGFB3, PLCB4, IFNG, HSPB1, PTK2, IL1B, LAMB3, MUC2, COL4A5, RAB5C, NOS2, ADCY1, IL1R2, COL1A1, RELA, LAMA5, TGFB2, FN1, LAMA3, PRKACG, ITGB2, LAMA4, CXCL2, TNF, CXCL3, PIK3CA, NFKB1, LAMB4, LAMC2, CD1C, ARG1, TLR4, GNA11, COL3A1, PLCB3, PIK3R2, C8G, RAB5A, PRKACA, PRKACB, CASP3, SERPINB9, COL1A2, GNAL, C8A, CXCL8, GNAS, CD1B, CTSG, PIK3R1, GNA14, ARG2, RAB5B, COL4A6, GNA15, PIK3CD, CXCL1, IL12B, C9, PRKCG, CD1A, CSF2, SERPINB4, LAMC3, PLCB1, ACTN4, IL6, LAMA2
Column: ppat.1012555.s016.xlsx-Parasitic_infection-Amoebiasis

Genes (88): HMMR, FREM1, ITGB5, CD47, THBS3, COL4A5, THBS4, AGRN, LAMA2, ITGA2, COL6A2, ITGB6, LAMA3, COL6A1, SPP1, COL9A1, ITGB4, NPNT, RELN, TNN, COL1A1, COL6A6, SDC1, CHAD, ITGA1, TNR, COL9A3, VWF, COL4A4, GP6, SV2C, LAMB3, COL4A1, TNXB, LAMB1, COL6A3, ITGA11, SV2A, CD36, COL4A3, COL2A1, ITGAV, DSPP, COL1A2, CD44, LAMA5, ITGA6, VTN, ITGA10, ITGA8, LAMB2, ITGA2B, FRAS1, FREM2, ITGA9, DAG1, ITGB3, HSPG2, GP1BA, DMP1, ITGA4, GP5, THBS2, TNC, IBSP, SDC4, COMP, THBS1, ITGA7, COL4A6, ITGB8, ITGB7, LAMC3, COL4A2, GP1BB, ITGA3, LAMB4, ITGB1, ITGA5, COL9A2, LAMC2, LAMC1, LAMA1, SV2B, FN1, COL6A5, GP9, LAMA4
Column: ppat.1012555.s016.xlsx-Extracellular_matrix_interactio-ECM-receptor_interaction

Genes (224): ACTN1, ARHGAP5, COL9A1, RAC3, PDGFA, LAMB4, PDPK1, FLT1, ITGB4, TNN, BIRC3, PGF, RAP1B, COL4A5, FREM1, ROCK2, FRAS1, MYL2, AKT2, PRKCG, PIK3CB, PRKCB, SRC, AKT1, CD44, RAC1, CAV3, COL4A6, TNR, VEGFD, SDC1, ZYX, HSPG2, MAPK1, LAMA1, ITGB1, MYL9, SHC3, PPP1CA, ITGA9, DIAPH1, XIAP, COL4A1, PAK2, TLN1, MYL11, PDGFRB, GP5, DSPP, ITGA1, BUB1B-PAK6, VAV2, ITGA11, MAPK10, ITGB3, PAK3, ITGA8, MYLK3, LAMC2, PPP1CB, FLNB, COL6A5, CAV2, CRK, PIP5K1B, SV2B, FLNC, ITGA6, VEGFB, LAMB3, CDC42, MET, COL2A1, ITGA2, KDR, BCL2, COL4A3, TNXB, EGF, COL6A2, PIK3R1, RAC2, MYL12B, LAMB2, ITGA4, PIK3CD, FLT4, COL6A3, ITGA3, GSK3B, COMP, RASGRF1, THBS3, LAMA5, VASP, SPP1, PIK3R3, MYL12A, COL4A2, IGF1R, PAK5, ITGB5, ACTG1, AGRN, ITGA7, PXN, ITGA10, BAD, FN1, MYL7, DOCK1, ROCK1, VEGFC, LAMC3, PPP1R12A, COL1A1, ITGA5, ITGB8, DAG1, THBS2, ERBB2, FLNA, THBS4, BRAF, CRKL, MYL10, VCL, PARVG, ACTB, HRAS, ITGB6, RAPGEF1, CHAD, MAPK9, SHC4, PDGFB, AKT3, BIRC2, RAF1, BCAR1, MAPK3, HGF, GP1BA, SOS1, SHC2, GP9, VAV3, MAP2K1, RHOA, ELK1, PAK1, COL9A3, PDGFRA, CD47, DMP1, PTEN, VAV1, ACTN4, VWF, CAV1, JUN, MYLK2, HMMR, GP1BB, CTNNB1, COL4A4, CCND2, EGFR, SV2C, PIP5K1C, GP6, IBSP, SHC1, PPP1R12B, TNC, VTN, PAK4, PIK3R2, MAPK8, IGF1, SV2A, LAMA3, CD36, MYL5, PIP5K1A, PARVB, PARVA, LAMB1, MYLK, TLN2, PAK6, SDC4, CCND1, COL6A1, THBS1, LAMA4, PIK3CA, ARHGAP35, ITGAV, COL1A2, PDGFC, ILK, PDGFD, FREM2, MYLK4, NPNT, CAPN2, PTK2, LAMC1, ITGA2B, RAP1A, GRB2, PRKCA, COL6A6, FYN, SOS2, VEGFA, PPP1CC, ITGB7, COL9A2, LAMA2, RELN, PPP1R12C, CCND3
Column: ppat.1012555.s016.xlsx-Extracellular_matrix_interactio-Total

Genes (85): GMPR2, AK7, DCTPP1, ADSL, ENTPD6, NT5M, DCTD, CMPK1, APRT, AK3, HPRT1, NME2, ITPA, NUDT16, TK2, NT5DC4, NME3, UCK2, ADSS2, NME7, NT5C2, AK8, DCK, AK4, NME6, ASMTL, GMPR, ENTPD4, ENTPD1, ENPP3, ADA2, NT5C3B, UPP2, GUK1, RRM2B, NME4, LACC1, ENTPD3, DTYMK, AMPD1, PNP, GMPS, UCK1, ENTPD2, AK6, AMPD3, RRM2, TYMS, NT5C3A, CMPK2, TK1, ENPP1, RRM1, CDA, NT5C1A, DUT, NME1, IMPDH1, DGUOK, UPP1, NT5C, AK1, CTPS2, AK5, NME1-NME2, ADK, CANT1, AK2, NT5C1B, NT5C1B-RDH14, CTPS1, TYMP, IMPDH2, HDDC2, AK9, NTPCR, ADSS1, NT5E, ADA, AMPD2, UCKL1, ENTPD5, XDH, ENTPD8, GDA
Column: ppat.1012555.s016.xlsx-Nucleotide_metabolism-Nucleotide_metabolism

Genes (114): GNB2, GNG11, GLS2, PLA2G4A, GNAO1, GRIN2C, ITPR1, GRK3, ADCY1, GRM2, GRIK2, DLGAP1, GLUL, PLA2G4D, CACNA1A, PLA2G4C, PLCB2, GNG12, SLC1A3, GRIN2B, ITPR3, GNB1, ADCY7, HOMER1, ADCY6, GRM6, GNAS, SLC1A1, KCNJ3, SLC1A2, GNAI1, ADCY8, PRKCG, GNG13, GRM7, GNGT2, CACNA1C, PRKACB, GLS, GRIK3, GNG10, SLC38A1, PLA2G4E, GRIK4, GRIN1, GRK2, GRIA3, GRIN2A, SLC38A2, GNG5, HOMER2, GRIN3B, PLD1, GRM1, GNG4, SLC1A6, PRKACG, SLC1A7, CACNA1D, ADCY5, ADCY4, GNAI2, GRIK1, PRKCA, GRIA4, JMJD7-PLA2G4B, MAPK3, DLG4, GRIK5, GNG2, GNAI3, PLD2, PRKACA, GNB5, GRM3, GRIN2D, PPP3CC, PLCB4, GRIA1, SLC17A6, PPP3R1, SLC38A3, ADCY3, GNAQ, SHANK1, GRM5, TRPC1, PLA2G4F, ITPR2, PPP3R2, PRKCB, GNB3, SLC17A7, GNGT1, GRIA2, SHANK3, SHANK2, PPP3CB, GRIN3A, GNB4, GRM8, PLCB3, SLC17A8, PLA2G4B, ADCY9, ADCY2, MAPK1, GNG7, GRM4, PLCB1, HOMER3, PPP3CA, GNG3, GNG8
Column: ppat.1012555.s016.xlsx-Nervous_system-Glutamatergic_synapse

Genes (113): GNA11, GNAO1, CHRNA6, CACNA1C, GNGT1, SLC5A7, CHRNB2, CHRM1, KCNQ5, GNAI1, GNAI2, GNGT2, CAMK2B, FYN, GNG13, GNB5, CREB3, KCNQ4, ADCY8, KRAS, PRKCG, ACHE, ADCY6, GNG7, GNG2, KCNJ2, CACNA1B, ADCY3, KCNQ1, GNG10, ITPR2, GNB2, KCNJ4, CACNA1F, NRAS, GNAQ, PRKCA, PIK3CB, GNG8, CREB3L2, PIK3R3, AKT2, GNAI3, ADCY9, PIK3R1, GNB3, CREB3L4, KCNJ6, ADCY2, PLCB2, CREB1, CREB5, PLCB4, CHRM4, CHRNB4, MAPK1, CAMK4, PRKACA, PRKACB, PRKCB, ITPR3, KCNJ14, CHRNA3, HRAS, CAMK2D, CHRM2, ITPR1, ATF4, PRKACG, CAMK2G, SLC18A3, PLCB1, JAK2, CREB3L3, FOS, KCNJ12, CHAT, ADCY7, GNG3, ADCY1, CHRM5, CHRNA7, CHRNA4, GNB1, KCNJ3, CAMK2A, AKT3, PIK3R5, MAPK3, GNG12, ADCY4, PIK3CG, CACNA1S, GNB4, ADCY5, CACNA1D, PIK3CA, MAP2K1, CACNA1A, PIK3CD, AKT1, PLCB3, PIK3R2, KCNQ3, CREB3L1, KCNQ2, BCL2, GNG5, GNG11, CHRM3, KCNJ18, PIK3R6, GNG4
Column: ppat.1012555.s016.xlsx-Nervous_system-Cholinergic_synapse

Genes (115): HTR1B, PRKCG, JMJD7-PLA2G4B, ITPR2, CACNA1F, CACNA1C, HTR3E, HTR6, MAP2K1, GNG12, GNAI1, PLCB1, ALOX12B, GNG13, GNG10, GNG4, CYP2D6, DDC, ALOX15B, GNG7, ALOX15, LOC107987479, PTGS2, PLCB4, GNGT2, KCND2, PLCB2, HTR2C, GNG11, PLA2G4E, ARAF, GNAO1, MAPK3, PTGS1, PRKACB, HTR2B, MAOA, PLA2G4D, CYP2C19, SLC18A2, GNGT1, HRAS, GNAQ, PRKCA, TPH2, GNB2, GNB3, KCNJ9, HTR3C, GNG3, HTR1E, GNB4, PRKACA, GNAS, GNG5, CYP2C9, GNG8, CASP3, DUSP1, BRAF, GNAI2, NRAS, TPH1, PLA2G4B, CACNA1B, PLA2G4F, KCNJ5, ITPR3, ALOX12, PLA2G4C, CYP2D7, GABRB2, HTR5A, HTR4, RAF1, PRKACG, CACNA1D, CACNA1S, HTR7, ADCY5, HTR1A, CYP4X1, PRKCB, MAPK1, KCNJ6, GNAI3, CYP2J2, MAOB, GNB1, HTR1F, LOC107987478, CACNA1A, GNB5, ALOX5, HTR3A, GABRB1, KCNJ3, KRAS, GABRB3, CYP2C8, TRPC1, HTR3B, HTR3D, HTR1D, SLC6A4, APP, GNG2, PLA2G4A, SLC18A1, HTR2A, ITPR1, CYP2C18, PLCB3, RAPGEF3, KCNN2
Column: ppat.1012555.s016.xlsx-Nervous_system-Serotonergic_synapse

Genes (233): GRIN3B, CAMK2A, GABRB3, GRK2, GRIK2, GNG5, CYP2D6, SLC1A2, HOMER2, SLC38A3, PIK3CA, GNG2, ADCY2, GRIA2, HTR6, GNAQ, APP, PRKACA, PLCB1, ALOX12, DLG4, RAF1, HTR4, SLC17A7, LOC107987478, HTR7, SLC18A1, PIK3CG, GLS, SHANK1, GNG13, CREB1, ALOX15B, PIK3R2, GNB4, GNAI1, SLC38A1, CHRNA4, GRIN2D, PIK3R1, AKT1, HTR2C, SLC1A6, ADCY7, KCNQ5, PTGS1, KCNQ3, LOC107987479, PLCB3, PIK3R6, SLC18A2, PRKCB, ITPR1, HTR5A, CYP4X1, PTGS2, GNG7, GNAS, CACNA1S, HTR1D, PLCB4, ARAF, PLCB2, MAPK1, CHRM1, TPH1, GLS2, CREB5, JAK2, PLD2, RAPGEF3, CASP3, GRIK1, GRM4, DUSP1, GRM3, HTR2B, CHRM5, HTR1E, CREB3L2, GRIN2A, PLD1, CHRM3, PPP3CC, SHANK2, BRAF, CYP2C8, HTR1B, SLC6A4, CYP2D7, CHRNA6, CHRM2, GRIK5, KCNJ3, ADCY3, KCNN2, GRM6, GRIN2C, CREB3L3, CREB3L4, PRKCA, PRKACG, KCNQ4, GNG4, HOMER3, GNG11, GRM2, KCND2, MAOA, GNG8, BCL2, GNB1, ADCY5, CYP2C18, GRIK4, GNB2, GNAI2, GRIK3, ITPR3, CAMK4, CACNA1F, GLUL, HTR3B, KCNQ1, HTR3E, ADCY6, DDC, SHANK3, AKT2, JMJD7-PLA2G4B, PLA2G4A, GRIN1, GNGT1, ITPR2, ADCY1, PIK3CB, TPH2, ALOX5, PIK3CD, CHRM4, CYP2C19, HOMER1, GRK3, GRM7, GRIN3A, CYP2C9, GRIA4, CACNA1C, SLC1A3, PLA2G4B, KCNJ14, PLA2G4D, CHRNA3, ADCY9, PPP3R1, KCNJ9, ATF4, MAOB, CAMK2G, KCNQ2, HTR2A, KCNJ18, GRM5, CHRNB2, SLC18A3, GNB3, HTR1F, KCNJ12, KRAS, PIK3R5, GNGT2, GRM1, TRPC1, PRKACB, GNAI3, PIK3R3, GNB5, FOS, KCNJ2, SLC5A7, SLC1A1, CHAT, PLA2G4F, MAPK3, HTR1A, CACNA1B, GNG12, CAMK2D, ACHE, GABRB2, KCNJ6, SLC38A2, HRAS, GRIA1, ALOX12B, SLC1A7, DLGAP1, SLC17A6, AKT3, ADCY8, SLC17A8, CREB3L1, PPP3R2, PRKCG, GRIN2B, PPP3CA, PLA2G4E, MAP2K1, ALOX15, CHRNA7, NRAS, CHRNB4, HTR3D, GNAO1, PLA2G4C, GRM8, HTR3C, GRIA3, HTR3A, CREB3, CAMK2B, CACNA1D, KCNJ4, ADCY4, GNG10, CYP2J2, PPP3CB, KCNJ5, GNA11, GABRB1, CACNA1A, FYN, GNG3
Column: ppat.1012555.s016.xlsx-Nervous_system-Total

Genes (354): ITGB5, GYS2, PHLPP2, PRKAA1, PPP2R3A, EPOR, FGF7, CASP9, LAMB4, MTCP1, CDK2, LAMB2, LOC102723407, AKT1, ITGA10, CREB5, GNG11, IL2RG, FGF6, PIK3R3, RPS6KB1, IFNA2, NFKB1, STK11, HSP90B1, RAF1, COMP, IL3, PPP2R2A, TEK, EFNA3, THEM4, EGFR, COL4A2, CCND2, IFNA4, PPP2CB, PDGFB, IL4R, SOS2, PCK2, ITGA2, CSF3, KDR, IFNA8, FGF9, IKBKG, TNC, PPP2R5A, LPAR4, BRCA1, COL1A2, GNG10, TNXB, PPP2R2D, PKN1, PPP2R2B, FGF8, COL4A6, TLR4, RBL2, TNR, VEGFC, CHRM1, FOXO3, ITGA7, F2R, PIK3R5, PPP2R3C, IFNA7, COL9A3, SGK2, KRAS, GRB2, ITGA2B, THBS4, FLT4, ITGA6, FGF19, FGF23, COL4A3, BCL2L1, JAK1, PKN2, FGF2, GSK3B, GH1, CDK6, IFNA21, YWHAH, GNB3, COL6A3, PPP2R3B, VEGFA, NOS3, LAMB3, CD19, COL9A1, LAMA5, IFNA10, ITGB8, PPP2CA, NTRK1, IL7, VTN, CHAD, FGF21, HSP90AB1, NR4A1, IFNAR1, IKBKB, SGK1, PRKAA2, FGF16, EIF4EBP1, OSMR, MAP2K1, FGF20, IL2RA, TP53, INSR, CREB3L4, PDGFA, MAPK3, CSF1R, GYS1, LAMC2, PIK3R6, MAPK1, IL3RA, GNB4, IFNA5, PDGFC, ITGB7, CCNE2, EIF4E1B, VWF, IFNA17, EFNA5, ITGA4, EFNA1, THBS3, PTK2, SPP1, CCNE1, TSC2, YWHAG, KIT, TGFA, LPAR3, FGF10, KITLG, NTRK2, FGF1, RPTOR, IGF1, CSF1, NGFR, MAP2K2, EIF4E, TCL1B, MYC, AREG, IFNA14, FGFR1, LAMA4, FGF3, COL2A1, IL6R, PIK3CB, COL6A1, MAGI2, COL4A1, GNGT2, PPP2R5B, NTF4, PIK3CA, EFNA4, FGFR3, PPP2R2C, IRS1, SYK, NRAS, YWHAE, GNG8, IGF1R, PCK1, IFNA16, CREB3L3, RPS6, PIK3R2, GNG2, YWHAQ, VEGFB, COL4A4, CRTC2, NGF, LAMC1, RPS6KB2, CSF3R, DDIT4, ERBB3, VEGFD, HSP90AA1, SGK3, MYB, FGFR2, NTF3, MAGI1, HGF, THBS1, YWHAZ, IL2RB, ITGB1, BAD, IL4, MDM2, LPAR1, RAC1, PPP2R1B, LAMA3, EPO, GNG5, CREB3L2, CDC37, CDK4, EPHA2, GNG4, ITGB3, CREB1, PDPK1, PPP2R1A, TSC1, EIF4E2, C8orf44-SGK3, PRLR, PIK3R1, GNG3, ATF2, IFNA13, CDKN1B, LPAR6, ITGA5, IBSP, PIK3AP1, IL7R, JAK2, RHEB, EREG, CHUK, ATF6B, CCND1, ITGB6, GNG12, IGF2, YWHAB, RXRA, FLT3LG, G6PC2, EIF4B, TLR2, AKT2, LPAR2, EGF, ITGA11, OSM, INS, GNB1, HRAS, GNGT1, BCL2L11, COL6A5, GHR, FGF5, BDNF, CSH2, ITGAV, CREB3L1, PPP2R5E, PKN3, JAK3, EFNA2, IL2, PIK3CG, LAMA1, FGF22, MLST8, GNG13, COL6A6, LPAR5, IFNA1, PDGFRB, FGF17, AKT3, PTEN, TCL1A, THBS2, FGF18, PIK3CD, PRL, LAMA2, PRKCA, FGFR4, ANGPT4, ERBB2, ANGPT2, BCL2, IFNB1, PPP2R5C, RELN, ITGB4, G6PC3, LAMB1, LAMC3, PGF, CHRM2, ERBB4, ANGPT1, PHLPP1, ITGA8, G6PC1, ITGA9, GNG7, GNB5, ITGA3, GH2, ITGA1, COL4A5, CREB3, MCL1, FLT1, IL6, SOS1, IFNA6, ATF4, FGF4, CSH1, FLT3, TNN, FASLG, COL6A2, RELA, FN1, GNB2, PPP2R5D, IFNAR2, PDGFD, MTOR, COL1A1, COL9A2, PDGFRA, CDKN1A, MET, CCND3
Column: ppat.1012555.s016.xlsx-Signal_transduction-PI3K-Akt_signaling_pathway

Genes (156): PIK3CA, SEC13, LAMTOR5, NRAS, LAMTOR3, AKT2, HRAS, ATP6V1G3, MAP2K1, TBC1D7-LOC100130357, LAMTOR4, WNT8A, CLIP1, ATP6V1E1, RPS6KB1, WNT9A, TELO2, CHUK, ATP6V1B2, TSC1, ATP6V1A, FZD2, FLCN, STRADA, SKP2, PIK3R2, WNT2B, PRKAA2, ATP6V1D, RHOA, LAMTOR2, CASTOR2, ULK2, SLC3A2, WNT9B, WNT5A, PRKCB, MAPK1, DDIT4, WNT10B, FZD6, MAPKAP1, WNT10A, SEH1L, PRKAA1, WNT3A, RICTOR, ULK1, CAB39, ATP6V1G2, DVL1, ATP6V1C1, LRP6, WNT3, RPS6, TNFRSF1A, PIK3CD, WNT7B, IGF1, RRAGC, ATP6V1B1, WNT2, AKT1S1, LPIN2, FZD4, CASTOR1, EIF4B, DVL3, BRAF, WNT7A, PDPK1, WNT4, WNT6, TBC1D7, CAB39L, RPS6KB2, RRAGD, RPS6KA3, RRAGB, SGK1, INSR, FZD7, ATP6V1F, WNT16, RPS6KA1, FZD3, IKBKB, SOS1, LRP5, AKT1, FZD5, ATP6V1G1, EIF4EBP1, PTEN, STK11, RAF1, EIF4E1B, WNT1, ATP6V1C2, FZD1, PRR5L, MIOS, MAPK3, DVL2, RHEB, DEPTOR, RNF152, RPTOR, WDR24, STRADB, GRB2, WDR59, WNT8B, LAMTOR1, SOS2, TNF, WNT5B, RPS6KA2, PIK3CB, MAP2K2, TSC2, PRKCG, WNT11, FNIP1, ATP6V1H, INS, MLST8, RPS6KA6, PRR5, FZD10, PIK3R3, PIK3R1, SLC7A5, LPIN1, LPIN3, TTI1, IGF1R, FZD9, PRKCA, SESN2, MTOR, SLC38A9, EIF4E, FZD8, AKT3, GRB10, KRAS, FNIP2, GSK3B, NPRL2, ATP6V1E2, NPRL3, IRS1, EIF4E2, DEPDC5, RRAGA
Column: ppat.1012555.s016.xlsx-Signal_transduction-mTOR_signaling_pathway

Genes (167): MYLK3, ATP1B4, INSR, PLCB3, NOS3, MAPK3, PPP3R1, SRF, ADORA3, CACNA1C, VASP, NPR1, CACNA1D, ROCK1, TRPC6, GTF2IRD1, VDAC1, VDAC3, BAD, KCNMB2, ADCY9, ATF2, PIK3R5, SLC25A6, IRS1, ATP1B2, ADCY8, NPPA, ADRA2B, PRKG1, PLCB4, SLC8A2, ADCY6, MEF2A, PPIF, CALM2, PIK3R6, MEF2D, ATP2A3, ROCK2, SLC8A3, INS, ADRA1B, PDE3A, CALML3, PLCB1, PPP3CC, MYH6, CALML5, ITPR2, EDNRA, ATP1B1, CALML6, SLC25A31, ADORA1, PDE2A, NFATC4, GTF2I, SLC25A5, GUCY1A2, ATP1A1, GNAI3, SLC25A4, ADRA1A, ATP1A2, GNA12, ATP2B2, ATP2B4, MEF2C, OPRD1, NPR2, PPP1CB, CREB3L4, PPP3CA, GUCY1B1, PLCB2, GNA11, ATF4, SLC8A1, ATP1A3, CNGA1, RGS2, ADCY5, CALM3, KCNU1, IRAG1, GNA13, AKT2, KCNMA1, MAP2K2, CALML4, PDE5A, MYL9, ATP2A1, AGTR1, NPPC, PLN, MAP2K1, IRS2, MYLK2, PRKG2, CREB3, PPP1CA, ADRB2, MYLK, KNG1, NFATC1, CREB5, CALM1, GNAI1, KCNMB4, ATP2A2, AKT1, ADCY2, ATP2B3, ATP2B1, KCNMB3, VDAC2, ITPR1, PIK3CG, PPP3CB, PPP1R12A, BDKRB2, ADCY3, MYLK4, NFATC2, CREB1, IRS4, GNAQ, ITPR3, ADRB1, NPPB, PPP3R2, ADCY4, ADCY1, ADRA2A, BORCS8-MEF2B, KCNMB1, CREB3L2, AKT3, MAPK1, CREB3L1, ATP1B3, EDNRB, ATF6B, GATA4, PDE3B, ADRA2C, ADCY7, PPP1CC, GNAI2, CREB3L3, CACNA1S, ATP1A4, NFATC3, CACNA1F, CNGB1, ADRA1D, GUCY1A1, FXYD2, ADRB3, MYH7, PRKCE, RHOA, KCNJ8, RAF1, MEF2B
Column: ppat.1012555.s016.xlsx-Signal_transduction-cGMP-PKG_signaling_pathway

Genes (139): MAP1LC3B, SMAD4, PLIN1, ITPR2, ITPR3, MTOR, CALML3, GNAI3, KLF2, PIK3CG, PIK3R4, MRAS, PIK3C3, PRKAG2, GNG3, HRAS, TGFBR1, GNGT1, APLNR, PLCB4, PRKAA1, SMAD3, ADCY2, GNB5, MAP1LC3A, GNG4, GNG8, MAP2K1, RYR2, PLCB2, ACTA2, PRKACG, ADCY8, SLC8A2, GNG12, PDE3B, PRKACA, AGTR1, BECN1, ADCY5, PRKACB, GNG7, CALM2, CALML6, CALML4, SLC8A3, APELA, EGR1, GNGT2, SMAD2, AKT2, MEF2D, CCN2, RYR1, SPHK2, LIPE, RRAS, ADCY6, CAMK4, MYL3, GNB4, RPS6KB1, MAPK3, MYLK2, CALM1, MYL2, NOTCH3, ITPR1, RYR3, GNB2, JAG1, ADCY3, PRKAA2, SERPINE1, AKT3, RRAS2, GNG13, CALML5, PLCB3, SPHK1, GNG11, SPP1, MYLK3, GNAI1, GNAI2, MAP2K2, HDAC5, GNG5, ADCY4, RAF1, SLC9A1, PIK3R5, MEF2B, PLCB1, ADCY1, MYL4, ADCY9, MAP1LC3C, MEF2C, APLN, BORCS8-MEF2B, GNB1, PPARGC1A, PRKAG3, ADCY7, NRF1, CCND1, PRKAB2, MAPK1, RPS6, PRKAB1, MYLK, PLAT, NOS3, MAP1LC3B2, MEF2A, CALM3, GNB3, BECN2, SLC8A1, RPS6KB2, MYLK4, GNG2, NRAS, PIK3R6, GNAQ, KRAS, TFAM, PRKAG1, GNA13, NOS1, NOS2, PRKCE, GNG10, ADCY10, HDAC4, AKT1, CDH1, UCP1
Column: ppat.1012555.s016.xlsx-Signal_transduction-Apelin_signaling_pathway

Genes (210): KRIT1, VAV2, RHOA, EFNA3, CSF1R, PFN2, RAPGEF2, MAPK3, TLN1, PDGFC, FGF20, RAC3, ITGAM, RAP1B, KIT, INS, ITGB2, INSR, PLCG1, CSF1, PIK3R2, TIAM1, FGFR3, GNAI1, EFNA5, ANGPT2, PDGFD, MAPK14, ADCY2, LPAR4, MAP2K1, RGS14, LPAR2, CALM2, EPHA2, ID1, LPAR3, PARD6B, CDH1, ADORA2B, FGF17, FYB1, SKAP1, EFNA1, PFN3, PFN4, PIK3CD, RALB, BCAR1, CNR1, FGF22, RAPGEF5, GNAI2, ADCY9, PIK3CA, HRAS, ADCY6, NGFR, PRKD1, MAGI1, AKT3, IGF1R, F2RL3, CDC42, AKT1, NGF, LAT, CRKL, CALM3, EGFR, P2RY1, CALML6, GRIN1, PDGFB, SIPA1L3, MAPK13, LCP2, APBB1IP, KRAS, AKT2, NRAS, ARAP3, PIK3R1, FGF18, FGF4, RRAS, FGF5, GRIN2B, KITLG, RAC2, MAP2K6, PLCB3, ACTB, FGF8, RAP1GAP, IGF1, EFNA2, RASSF5, EVL, VAV1, VEGFA, ANGPT1, FGF7, FGF1, MAPK12, RASGRP3, ADCY5, THBS1, EGF, ADORA2A, VEGFD, VEGFC, RAPGEF6, RALA, LPAR5, GNAI3, FGF23, SRC, KDR, PLCB4, RASGRP2, CALML3, FGF6, GRIN2A, PARD6G, FLT4, PARD6A, PDGFRA, FLT1, ITGA2B, TEK, ANGPT4, FGFR4, PLCB2, ADCY4, AFDN, FGFR2, MAPK11, RAF1, FGF21, PLCB1, ADCY8, CTNND1, MAPK1, FGF10, FGF2, VASP, GNAS, PGF, CALML4, PIK3R3, VEGFB, CALML5, PFN1, EFNA4, MET, FGF19, RALGDS, PRKCB, FGFR1, LPAR1, MAGI3, RAPGEF1, ITGB3, PRKCA, PLCE1, PARD3, GNAO1, DOCK4, MAP2K2, TLN2, PRKCZ, FGF16, ADCY3, VAV3, PRKD3, MAP2K3, PRKD2, ADCY1, F2R, RAP1A, RAC1, PRKCI, ENAH, ITGAL, GNAQ, RAPGEF4, FARP2, MAGI2, SIPA1L2, FGF3, SIPA1L1, SIPA1, CALM1, HGF, MRAS, DRD2, CTNNB1, PDGFRB, PRKCG, FPR1, PIK3CB, PDGFA, CRK, ITGB1, ADCY7, BRAF, FGF9, ACTG1, RAPGEF3
Column: ppat.1012555.s016.xlsx-Signal_transduction-Rap1_signaling_pathway

Genes (131): CDKN1B, SGK1, MAPK14, SETD7, NRAS, IRS2, PRKAG3, MAPK13, PIK3CD, MAPK10, MAPK3, CCND2, CDK2, IGF1R, FOXO6, PIK3R2, EGF, TGFBR2, CDKN2D, FOXO3, FOXO1, PLK4, TPTEP2-CSNK1E, IL10, AKT3, TGFB3, KLF2, FBXO25, GRB2, MAP2K1, MAPK1, BCL2L11, STAT3, HOMER3, GRM1, BCL6, C8orf44-SGK3, AKT2, PRKAA1, RAG2, SKP2, IKBKB, KRAS, HRAS, IRS4, SMAD3, GABARAPL1, FOXO4, CREBBP, MDM2, CAT, PIK3CA, PIK3R1, GADD45G, AKT1, EP300, PIK3R3, AGAP2, FBXO32, RBL2, IL7R, PRKAB1, MAPK12, EGFR, SGK2, IL6, TNFSF10, CSNK1E, SLC2A4, SGK3, MAPK11, PLK1, SIRT1, TGFB1, PLK2, STK4, ATG12, G6PC2, INS, ARAF, FOXG1, GABARAP, PIK3CB, S1PR1, PDPK1, TGFBR1, CDKN2B, MAPK9, G6PC3, CHUK, BRAF, S1PR4, GADD45A, ATM, PLK3, GABARAPL2, PRKAG2, NLK, PRKAA2, IRS1, SOS1, PCK2, MAPK8, PTEN, PCK1, SMAD4, USP7, CDKN1A, GADD45B, HOMER1, HOMER2, SOD2, CCNB1, PRKAG1, CCNB2, INSR, FASLG, RAG1, STK11, CCNB3, CCND1, PRMT1, CCNG2, SOS2, TGFB2, PRKAB2, RAF1, G6PC1, MAP2K2, BNIP3, IGF1
Column: ppat.1012555.s016.xlsx-Signal_transduction-FoxO_signaling_pathway

Genes (236): RASAL3, FLT4, CALM2, RASGRP1, BRAP, BCL2L1, PAK5, PDGFRB, KDR, FGF9, RAC3, PIK3CA, REL, FASLG, GNG11, TIAM1, PLA2G2C, PRKACG, PTPN11, NTF3, PIK3R2, GNGT2, VEGFB, RALBP1, PAK4, MAPK9, CALML5, PIK3CB, FGF18, NTRK2, RAB5B, GNG5, BDNF, GRIN2A, PAK6, GRIN2B, FGF20, FGF19, RASGRF2, CALM1, RASSF5, PLA2G4C, SYNGAP1, SHOC2, RASAL1, ANGPT1, IKBKB, VEGFD, MAPK3, EGFR, CALML6, PRKCB, SHC2, GNG8, PLA2G4B, FOXO4, GNB5, RAC1, RAB5A, PRKACA, NGFR, RASA2, FGFR4, NTRK1, PRKCG, MAPK8, RASGRP3, RRAS2, RELA, PDGFA, MAPK1, EFNA1, IGF1, PLD2, JMJD7-PLA2G4B, RALGAPB, INSR, PLA2G2E, RALGAPA1, KSR1, GRB2, AKT3, TBK1, EFNA4, MAP2K2, AKT2, INS, RHOA, PLD1, IKBKG, NF1, PLA2G4D, CSF1, EFNA5, NRAS, FGF6, AKT1, PGF, TGFA, FGF1, ABL1, GNG3, SOS2, LAT, PAK2, RIN1, PLA2G1B, PDGFC, ELK1, KITLG, CHUK, RALB, EFNA3, GNG4, PAK3, RRAS, BAD, CSF1R, RAF1, PLA2G12A, NFKB1, PIK3R1, GNG10, GAB1, PLA1A, PLCG2, FGF7, PLAAT3, PLA2G2A, FGF16, RASA4, PLA2G5, ANGPT2, NGF, ETS2, GAB2, FGF3, ANGPT4, KSR2, RALGAPA2, GNG12, GNG13, RALGDS, PDGFRA, SHC3, FGFR1, GNG7, GNB2, PLCE1, FGF5, PLA2G6, RAP1A, FLT3LG, FGF21, RAB5C, FGF4, IGF1R, EXOC2, PLCG1, FGF17, PLA2G3, HRAS, PRKCA, CALM3, PLA2G12B, NTF4, FGF10, FGF8, CALML3, HGF, IGF2, GNG2, MRAS, SHC1, RASA3, PLA2G10, TEK, CALML4, PDGFD, KIT, RAP1B, PLA2G2D, PIK3CD, ARF6, FGF2, SOS1, PAK1, RASA1, FGF22, RASGRP4, EGF, EFNA2, RAC2, ETS1, MAP2K1, PLAAT2, PDGFB, MET, CDC42, RGL1, AFDN, KRAS, ZAP70, RASA4B, STK4, VEGFC, GNB1, ABL2, PRKACB, RASGRP2, FGFR2, PLA2G4E, GRIN1, RASSF1, RALA, RGL2, RASGRF1, SHC4, VEGFA, GNB3, EPHA2, PLA2G4A, FGFR3, PLA2G2F, PLA2G4F, FLT3, GNB4, GNGT1, FLT1, FGF23, RASAL2, RAPGEF5, BUB1B-PAK6, MAPK10, PIK3R3, HTR7
Column: ppat.1012555.s016.xlsx-Signal_transduction-Ras_signaling_pathway

Paper: PMC11426526 (part 8 of 9)
